Paper: PMC6403397
Source: Rummagene, which extracts columns of genes from supplementary tables. Genes are given as human symbols even where the study used another organism, and not in the table's order.

Column: 41598_2019_39919_MOESM2_ESM.xlsx-DE_analyisis_edgeR_DE_t21WT_SCg-Gene
Caption: 2015 reported a highly significant age acceleration of 4–11 years in the Down syndrome cases**3**  Extended Data Table 3
Genes (95): EDIL3, PTP4A1, C18orf54, RAB31, PRSS12, B4GALT6, LGALS1, LDB3, CBFB, TGFBR1, S1PR3, PCLAF, STK26, ZDHHC20, PRKAA2, ADGRB2, NDST3, AGPAT3, ITSN1, ATP11C, GFAP, ELL2, CYP1B1, CCNG1, STK32B, CIBAR1, HEY1, PILRB, GULP1, MAN1A1, DSCAM, CHRM5, AP1S2, SLC8A2, ELOVL5, CNTNAP5, SPEG, SLC19A1, LBR, SRCAP, CNTN2, ZBTB47, ECHDC1, SH3BGRL, COL18A1, TRANK1, SALL1, PLXNB3, PIP4P2, FGF2, PAWR, SPTB, SLC27A2, INF2, NHLH2, TNS2, CNTNAP1, CACNG5, KMT2D, ONECUT2, NRAS, SLC4A7, SLF1, MYO15B, ELAVL4, CSMD2, ACSL4, PDXK, RARRES2, AHNAK2, KCNT2, IGSF9B, PLEKHG4, GPR61, RGS6, PPP2R1B, GRIK3, CHRNA5, ALCAM, RGS10, SLC38A2, NKAIN3, FAM107B, SOX11, CHD5, MBD6, PFKL, DYNLT3, STARD4, KITLG, CLVS2, ABCG1, SDCBP, RRAS2, PLAG1
